Paper: PMC9708594
Source: Rummagene, which extracts columns of genes from supplementary tables. Genes are given as human symbols even where the study used another organism, and not in the table's order.

Column: 41380_2022_Article_1648.nxml--Unnamed_0; 41380_2022_1648_MOESM1_ESM.docx-1-Unnamed_0
Caption: all of 500 models with permuted outcome (p = 0.0004) as seen in Fig. **2**  Proteins are sorted by their importance for discrimination of cases from controls during variable selection. The table shows ORs of prospective suicide attempt, adjusted for age, sex, lithium prescription, with corresponding p-values. The primary logistic regression models include all cases and controls with non-missing values in all covariates. The secondary logistic regression models exclude 168 cases with previous suicide attemptsProteinSCGB1A1ANXA10CETN2FKBP5ATP6V1FIFI30IFNL1BST2PFDN2FGFR2CCL27CD63CRADDCDH17NAA10PTPN1
Genes (16): ANXA10 ATP6V1F BST2 CCL27 CD63 CDH17 CETN2 CRADD FGFR2 FKBP5 IFI30 IFNL1 NAA10 PFDN2 PTPN1 SCGB1A1

Column: 41380_2022_1648_MOESM1_ESM.docx-0-Assay
Caption: quantitative real-time polymerase chain reaction (PCR). The analyses were performed by Olink Bioscience. For **1**  Supplementary Material
Genes (77): AARSD1 ABHD14B ADAM15 AKT1S1 ANXA10 AOC1 ASGR1 ATP6V1F BST2 CARHSP1 CCL27 CD302 CD33 CD63 CDH15 CDH17 CERT1 CETN2 CLSTN1 CRADD CRIP2 DEFB4A DPEP1 DPEP2 DSG3 ECE1 EIF4B EREG FCAR FGFR2 FHIT FKBP5 FKBP7 FOLR2 FUT8 GGT5 GPNMB HMOX2 IFI30 IFNL1 IL15 IL32 IL3RA ILKAP ISLR2 KIFBP KIR2DL3 KIRREL2 KLB LEPR MAD1L1 NAA10 NDRG1 NEFL NPM1 PFDN2 PHOSPHO1 PLA2G10 PMVK PPP3R1 PRTFDC1 PSG1 PSME1 PTPN1 PTS RBKS RNF31 RPS6KB1 SCGB1A1 SFRP1 SMOC1 SNCG SRP14 TBCB TPPP3 VSTM1 WWP2
